Paper: PMC9894566 (part 2 of 2)
Gene lists read by software from the paper's tables and supplementary files (Rummagene). Names were converted to human gene symbols, whatever the organism studied; row order is not kept.

Column: bcd-21-0220_supplementary_tables_suppst1-st11.xlsx-Table_S5-Unnamed_6
Caption: Click here for additional data file
Genes (1785): A4GALT AASDHPPT ABCB10 ABCC3 ABCC5 ABCE1 ABHD5 ACAT1 ACKR1 ACOT11 ACOT13 ACP3 ACSBG1 ACSM3 ACSS1 ACTL6A ACTN1 ACY3 ADD2 ADGRG6 ADH5 ADI1 ADISSP ADM AFF2 AFF3 AFMID AGFG2 AGPAT5 AHCY AHR AHSP AIF1 AIG1 AIM2 AIMP2 AK2 AK6 AKAP1 AKR1C1 AKR1C3 ALAD ALCAM ALDH18A1 ALDH1A1 ALDH1B1 ALDH2 ALG3 ALKBH2 ALOX5AP ALYREF AMD1 AMMECR1 ANGPT1 ANKRD18B ANKRD28 ANLN ANP32A ANXA2 ANXA5 AP1S2 APEH APEX1 APOBEC3A APOC1 APOE APOL4 APP AQP1 AREG ARG1 ARG2 ARHGAP11A ARHGAP22 ARHGAP23 ARHGAP6 ARL2 ARL4A ARL6IP1 ARL9 ARMC10 ARMCX1 ARMH1 ARPP21 ART4 ARV1 ASF1B ASGR1 ASIP ASNS ASPM ATAD2 ATAD3A ATAD3B ATAD5 ATF3 ATF5 ATF7IP2 ATG3 ATIC ATOX1 ATP13A3 ATP1B2 ATP5F1A ATP5F1B ATP5F1C ATP5IF1 ATP5MC1 ATP5MC3 ATP5ME ATP5MF ATP5PF ATP7B ATP8B4 AURKA AURKB AVP AXL AZU1 B3GALNT1 B3GNT5 B4GALT2 BAALC BAG2 BAHCC1 BANF1 BANK1 BASP1 BATF3 BCAM BCAT1 BCCIP BCL11A BCL2A1 BCL7A BCS1L BEX1 BEX3 BHLHE41 BID BIRC5 BLK BLMH BLNK BLVRA BLVRB BMS1 BOLA3 BOP1 BRCA1 BRCA2 BRI3BP BRIP1 BRIX1 BUB1 BUB1B BUD23 BZW2 C12orf75 C19orf38 C1QA C1QB C1QBP C1QTNF4 C1orf162 C21orf58 C3AR1 C3orf80 C5AR1 C9orf40 CA1 CA2 CA3 CACNA2D3 CACNB4 CACYBP CAD CALR CANX CAPG CAPRIN1 CAPRIN2 CARS2 CASP3 CASP6 CAVIN1 CAVIN2 CBFA2T3 CBLL1 CBR1 CBX5 CCDC112 CCDC138 CCDC14 CCDC169 CCDC34 CCDC42 CCDC50 CCDC51 CCDC86 CCDC88A CCL3 CCL3L1 CCL4 CCL4L2 CCL5 CCNA2 CCNB1 CCNB2 CCNE1 CCNE2 CCNF CCR7 CCT2 CCT3 CCT4 CCT5 CCT6A CCT7 CCT8 CD14 CD160 CD163 CD1C CD1D CD1E CD22 CD24 CD300E CD302 CD320 CD33 CD34 CD36 CD38 CD68 CD70 CD72 CD74 CD79A CD79B CD82 CD86 CD8A CD8B CD9 CD93 CDA CDC123 CDC20 CDC25A CDC42BPA CDC42EP4 CDC45 CDC6 CDCA2 CDCA3 CDCA4 CDCA5 CDCA7 CDCA7L CDCA8 CDH1 CDH23 CDH7 CDK1 CDK4 CDK6 CDKN1A CDKN1C CDKN3 CDT1 CEBPA CEBPD CENPA CENPE CENPF CENPH CENPM CENPN CENPU CENPV CENPW CENPX CEP152 CEP55 CEP57L1 CES1 CFAP73 CFD CFP CHAC1 CHAF1A CHCHD2 CHCHD3 CHCHD4 CHD4 CHEK1 CHML CHRM3 CIAPIN1 CIITA CIP2A CISD1 CIT CKAP2 CKAP2L CKAP5 CKB CKS1B CKS2 CLC CLCN4 CLDN10 CLEC10A CLEC11A CLEC12A CLEC4A CLEC4C CLEC4E CLEC7A CLEC9A CLIC3 CLNK CLNS1A CLSPN CLTA CLTC CLU CLUH CMBL CMSS1 CMTM8 CNKSR3 CNRIP1 COA1 COA4 COA6 COA7 COCH COL18A1 COL5A1 COPRS COPS3 COQ8A COTL1 COX5A COX7B CPA3 CPNE5 CPOX CPVL CPXM1 CR1L CREG1 CRHBP CRLS1 CRYGD CSE1L CSF1 CSF1R CSF2RA CSF2RB CSF3R CSRP1 CST3 CSTA CTDSPL CTH CTNNAL1 CTPS1 CTSE CTSG CTSH CTSL CTSS CUX2 CXADR CXCL16 CXCL2 CXCL3 CXCL8 CXCR3 CXCR6 CYB5D2 CYBB CYC1 CYCS CYP1B1 CYP46A1 CYTL1 DAAM1 DACH1 DARS1 DBF4 DCAF13 DCTPP1 DCUN1D5 DDIT3 DDIT4 DDX1 DDX21 DDX39A DDX54 DENND10 DEPDC1 DEPDC1B DEPP1 DEPTOR DERL3 DHFR DHODH DHRS11 DHRS13 DHX33 DIAPH3 DIMT1 DIPK1B DKC1 DLC1 DLGAP5 DMAC1 DMXL2 DNAAF4 DNAAF5 DNAH14 DNAJA1 DNAJA4 DNAJC11 DNAJC19 DNAJC5B DNAJC9 DNASE1L3 DNPH1 DNTT DPH2 DPPA4 DPYSL2 DRD4 DSCC1 DSG2 DSN1 DSTN DTL DTYMK DUSP6 DUT DYNLL1 DYNLT5 E2F1 E2F7 E2F8 EBF1 EBNA1BP2 EBPL ECH1 ECHS1 ECI2 ECT2 EEF1AKMT4 EEF1B2 EEF1E1 EGFL7 EGR1 EI24 EIF1AX EIF2B3 EIF2S1 EIF3A EIF3B EIF3I EIF4A3 EIF4EBP1 EIF4G1 EIF5A EIF5B EIF6 ELOVL6 EMCN EMID1 ENDOG ENG ENO1 ENOSF1 EPB42 EPCAM EPDR1 EPHB1 EPHB4 EPRS1 ERCC6L EREG ERFE ERG ERH ERI3 ESCO2 ESD ETFB ETS2 ETV6 EVA1B EXD3 EXO1 EXOSC3 EXOSC5 EXOSC7 EZH2 F13A1 FABP5 FADS1 FADS2 FAH FAM111B FAM117A FAM13A FAM161A FAM162A FAM178B FAM89A FANCI FARSA FARSB FBL FBP1 FBXO5 FCER1A FCER1G FCER2 FCGR2B FCGR3A FCGRT FCN1 FCRL1 FCRL2 FCRL5 FCRLA FDXR FEN1 FGD2 FGFBP2 FGL2 FH FHL2 FKBP1A FKBP3 FKBP4 FKBP5 FLT3 FN3K FOS FOSB FPR1 FRAT2 FREM1 FSCN1 FTH1 FUT1 FUT7 FXN FZD3 G0S2 G3BP1 GADD45A GADD45GIP1 GAL GALNT6 GAMT GAPDH GAPT GAR1 GART GAS2L1 GAS2L3 GAS6 GATA1 GATA2 GCAT GCHFR GCLM GCSAML GCSH GDF15 GDPD1 GEMIN5 GFI1B GGCT GGH GINS1 GINS2 GLO1 GLRX GLRX3 GMNN GMPS GNA15 GNAI1 GNAL GNAQ GNG7 GNL2 GNL3 GNLY GOLIM4 GOT2 GPAT3 GPATCH4 GPBAR1 GPN3 GPSM2 GPT GRN GRPEL1 GRWD1 GSN GSTM3 GSTO1 GSTP1 GTF2H3 GTF3A GTF3C6 GTPBP4 GTSE1 GTSF1 GUCY1A1 GUCY1B1 GUF1 GYPA GYPB GYPE GZMB GZMH GZMK H1-0 H1-2 H1-3 H1-4 H1-5 H2AC12 H2AC14 H2AC16 H2AC17 H2AC20 H2AX H2AZ1 H2BC17 H2BC3 H2BC9 H3C2 H3C7 H3C8 H4C3 H4C6 H4C8 HACD1 HACD3 HADH HAGHL HAT1 HAUS6 HAVCR2 HBA1 HBA2 HBB HBD HBEGF HBG1 HBG2 HBM HBS1L HBZ HCK HDAC2 HDAC7 HDC HDGF HEBP1 HELLS HEMGN HES1 HES5 HES6 HGF HHEX HILPDA HJURP HLA-DMA HLA-DMB HLA-DPA1 HLA-DPB1 HLA-DQA1 HLA-DQA2 HLA-DQB1 HLA-DRA HLA-DRB1 HLA-DRB5 HLF HLTF HMBS HMGA1 HMGA2 HMGB1 HMGB2 HMGB3 HMGN1 HMGN2 HMGN5 HMMR HMOX1 HNMT HNRNPA1 HNRNPAB HNRNPC HNRNPD HNRNPM HOOK1 HOXA10 HOXA9 HPDL HPF1 HPGD HPGDS HPRT1 HPS4 HS3ST1 HSBP1L1 HSD17B10 HSD17B12 HSD3B7 HSDL2 HSP90AA1 HSP90AB1 HSP90B1 HSPA1A HSPA1B HSPA4 HSPA5 HSPA8 HSPA9 HSPB1 HSPD1 HSPE1 HSPH1 HTR1F IARS1 ICA1 ICAM4 ID1 ID3 IDH2 IER3 IFI27 IFI30 IFI44L IFI6 IFIT1 IFIT1B IFIT2 IFIT3 IFITM3 IFTAP IGFBP2 IGFBP3 IGFBP4 IGFBP7 IGL IGLL1 IGSF10 IGSF6 IL13RA1 IL18 IL1B IL1RN IL2RB IL3RA IL40 IL7R ILF2 IMMT IMP4 IMPDH2 INTS13 IPO11 IPO5 IPO7 IRF4 IRF7 IRF8 ISG15 ISOC1 ISOC2 ISYNA1 ITGA2B ITGAX ITM2C ITPA IVD JAML JCHAIN JDP2 JPT1 KCNG1 KCNH2 KCNK10 KCNK17 KCNK6 KCTD12 KDM1A KEL KHSRP KIF11 KIF13A KIF14 KIF15 KIF18A KIF20A KIF20B KIF23 KIF2C KIF4A KIF9 KIFC1 KIR2DL4 KIT KLC3 KLF1 KLF4 KLHL23 KLK1 KLRB1 KLRC1 KLRC2 KLRF1 KMT5A KNL1 KNOP1 KNSTRN KPNA2 KPNA3 KPNB1 KRT1 KRT13 KRT18 KRT5 KRT8 KYNU LAGE3 LAIR2 LAMP5 LAP3 LAPTM4B LARS1 LAS1L LCA5 LCNL1 LDB1 LDHA LDHB LEPR LGALS1 LGALS2 LGALS3BP LGMN LIG1 LILRA1 LILRA4 LILRA5 LILRB2 LILRB3 LILRB4 LKAAEAR1 LMNA LMNB1 LMO2 LPCAT2 LPCAT3 LRP1 LRP11 LRPPRC LRR1 LRRC25 LRRC59 LRRC75A LRRCC1 LRRK2 LSM2 LSM4 LSM5 LSM7 LST1 LTB LTBP1 LTC4S LTV1 LXN LY86 LYAR LYZ MACROD1 MACROH2A1 MAD2L1 MAFB MAGED1 MAK16 MAL MALSU1 MANF MAP1A MAP2K2 MAP7 MARCKS MARCKSL1 MARCO MARVELD2 MAT2A MBOAT2 MCAT MCM10 MCM2 MCM3 MCM4 MCM5 MCM6 MCM7 MCRIP2 MCTS1 MCUR1 MDH2 MDK MDN1 MED12L MED8 MEF2C MEIS1 MEST METAP2 METTL1 METTL13 METTL21A METTL26 METTL2A MGAT4B MGLL MGST1 MGST2 MGST3 MICOS10 MIF MINPP1 MIS18A MIX23 MKI67 MLC1 MLEC MLLT3 MMAB MMRN1 MMS22L MND1 MNDA MNS1 MORF4L2 MOSPD3 MPC2 MPEG1 MPIG6B MPO MPST MPZL1 MRM1 MRPL1 MRPL11 MRPL12 MRPL13 MRPL14 MRPL15 MRPL16 MRPL17 MRPL18 MRPL19 MRPL2 MRPL20 MRPL21 MRPL22 MRPL24 MRPL27 MRPL3 MRPL35 MRPL37 MRPL39 MRPL4 MRPL42 MRPL45 MRPL46 MRPL47 MRPL50 MRPL51 MRPL52 MRPS10 MRPS12 MRPS15 MRPS17 MRPS18C MRPS2 MRPS22 MRPS23 MRPS25 MRPS26 MRPS28 MRPS34 MRPS35 MRPS6 MRPS7 MRPS9 MRTO4 MS4A1 MS4A3 MS4A4A MS4A6A MS4A7 MSH2 MSH6 MSI2 MSRB2 MSRB3 MT-ATP6 MT-CO2 MT-CO3 MT-CYB MT-ND1 MT-ND4 MT-ND5 MT-ND6 MT1E MT1X MT2A MTAP MTCH2 MTHFD1 MTHFD1L MTHFD2 MTIF2 MTURN MTX1 MTX2 MUC1 MX1 MXD3 MYB MYBBP1A MYBL2 MYC MYCN MYCT1 MYDGF MYH10 MYL4 MYL6B MYLK MYO1E MYO5C MYOF MYOM2 MZB1 NAA15 NAA20 NAA38 NAA50 NADK2 NAMPT NASP NAT10 NCAPD2 NCAPG NCAPH NCEH1 NCF1 NCF2 NCF4 NCS1 NDC80 NDUFA10 NDUFA8 NDUFA9 NDUFAB1 NDUFAF2 NDUFAF4 NDUFAF8 NDUFB3 NDUFB6 NDUFB9 NDUFC1 NDUFS3 NDUFS5 NDUFS6 NDUFV1 NECAB1 NECTIN1 NECTIN4 NEDD4 NEFH NEFL NEGR1 NEK2 NET1 NFIA NHP2 NIBAN2 NIBAN3 NIFK NIP7 NIPSNAP1 NIPSNAP2 NIPSNAP3A NLE1 NLN NME1 NME4 NMNAT3 NMU NOB1 NOC3L NOLC1 NOP10 NOP14 NOP16 NOP56 NOP58 NOPCHAP1 NPC2 NPDC1 NPM1 NPM3 NPR3 NPW NR4A1 NREP NRG1 NRGN NRIP1 NRP1 NSD2 NT5DC2 NTM NTMT1 NUCB2 NUCLEOLIN NUDC NUDT1 NUF2 NUFIP1 NUP37 NUSAP1 OAF OAS1 OAT ODC1 OLA1 ORC1 ORC6 OSBPL1A OSM OSTC P2RY13 P2RY14 P4HB PA2G4 PABPC4 PACSIN1 PAFAH1B3 PAICS PAK1 PAK1IP1 PAQR9 PARK7 PARP1 PARPBP PARVB PAX5 PBK PBX1 PCBD1 PCCB PCDH9 PCLAF PCNA PCNX4 PCSK1N PDCD11 PDCD2L PDCD4 PDHA1 PDIA6 PDK4 PDLIM1 PDRG1 PDSS1 PDZD8 PDZK1IP1 PDZRN4 PEBP1 PECAM1 PEG10 PES1 PFDN6 PGAM1 PGAP4 PGD PGF PGK1 PHACTR1 PHB1 PHB2 PHEX PHF6 PHGDH PID1 PIF1 PILRA PIR PISD PITX1 PKIG PKLR PKM PKMYT1 PLA2G12A PLAC8 PLAUR PLBD1 PLD4 PLEK PLEK2 PLEKHH3 PLIN2 PLIN3 PLK1 PLK4 PLPP4 PLPPR3 PLXDC2 PM20D2 PMAIP1 PMP22 PMPCA PNMT PNN PNO1 PNPO PNPT1 POC1A POLA1 POLD2 POLD3 POLE2 POLE3 POLQ POLR1G POLR2F POLR2H POLR2L POLR3G POLR3H POLR3K POU2AF1 PPA1 PPA2 PPARA PPAT PPIA PPID PPIF PPIH PPIL1 PPIP5K2 PPM1G PPP1R14A PPP1R14B PPRC1 PPT2 PRAM1 PRC1 PRDX1 PRDX2 PRDX3 PRDX4 PRELID1 PREX2 PRKAR1B PRKAR2B PRKDC PRKG2 PRMT1 PRMT5 PROC PROM1 PRPF19 PRPS2 PRR11 PRSS21 PRSS57 PRTN3 PRXL2A PRXL2B PSAT1 PSMA3 PSMA4 PSMB2 PSMB3 PSMB5 PSMC3 PSMD1 PSMD12 PSMD14 PSMG1 PTAFR PTCRA PTGDS PTGES3 PTGIR PTGR1 PTGS2 PTMA PTRH2 PTTG1 PUM3 PUS1 PUS7 PXMP2 PYCR1 PYGL QDPR QPRT QTRT1 RAB13 RAB31 RAB32 RAB34 RACGAP1 RAD51AP1 RAG1 RAG2 RALGPS2 RAN RANBP1 RARS1 RASD1 RBBP8 RBFA RBM47 RBP7 RCC1 RCC2 RCL1 RCN1 REC8 REPS2 RETN REXO2 RFC2 RFC3 RFC4 RFC5 RFESD RFK RFLNB RGS1 RGS16 RGS18 RGS2 RHAG RHCE RHEX RHOB RHOBTB3 RIF1 RIOX2 RIPOR1 RITA1 RMDN1 RNASE2 RNASE3 RNASE6 RNF130 RNF144B RNH1 ROGDI RPA3 RPF2 RPL10A RPL14 RPL22L1 RPL23 RPL26L1 RPL3 RPL37A RPL39L RPL4 RPL5 RPL7 RPL7A RPLP0 RPP40 RPS17 RPS18 RPS2 RPS5 RPS6 RPS6KL1 RPS8 RRAGD RREB1 RRM1 RRM2 RRP1 RRP15 RRP7A RRP9 RRS1 RSAD2 RSL1D1 RTKN2 RTN1 RUNDC3A RUNX1 RUNX2 RUVBL1 RUVBL2 RWDD4 RYR3 S100A10 S100A11 S100A12 S100A4 S100A6 S100A8 S100A9 S100B SAC3D1 SACK1A SACK1D SAMHD1 SAP30 SAPCD2 SAT1 SCAMP5 SCARB2 SCCPDH SCD SCIMP SCN9A SCO1 SCPEP1 SCT SDF2L1 SDHAF3 SDHD SEH1L SELENOH SELENOP SELP SERBP1 SERPINA1 SERPINB1 SERPINB10 SERPINB2 SERPINE2 SERPINF1 SF3A3 SFPQ SFXN4 SGO1 SGO2 SH3PXD2A SHCBP1 SHD SHISA8 SHMT1 SHTN1 SIGLEC10 SIGMAR1 SIVA1 SKA1 SKA3 SKIC8 SLBP SLC10A4 SLC11A1 SLC12A6 SLC16A9 SLC18A2 SLC19A1 SLC1A6 SLC22A16 SLC24A4 SLC25A15 SLC25A21 SLC25A3 SLC25A5 SLC26A2 SLC27A2 SLC27A5 SLC29A1 SLC31A1 SLC35F3 SLC38A5 SLC39A3 SLC39A4 SLC39A8 SLC40A1 SLC43A1 SLC43A3 SLC44A1 SLC45A3 SLC48A1 SLC5A3 SLC7A7 SLC8A1 SLFN11 SLIRP SLITRK5 SLX9 SMARCA4 SMARCC1 SMC2 SMC4 SMIM1 SMIM10 SMIM24 SMIM5 SMPD3 SMS SNRNP25 SNRNP40 SNRPA SNRPA1 SNRPB SNRPC SNRPD1 SNRPD3 SNRPE SNRPF SNRPG SNU13 SOCS2 SORD SOX12 SOX4 SOX6 SPAG5 SPARC SPC24 SPC25 SPDL1 SPI1 SPIB SPINK2 SPINT2 SPON2 SPRY1 SPTA1 SPTLC2 SPTSSB SRD5A3 SREBF1 SRI SRM SRPK1 SRPRB SRRD SRRT SRSF2 SRSF3 SRSF9 SSB SSBP1 SSPN SSRP1 SSX2IP ST6GAL2 ST6GALNAC1 STAT5A STEAP3 STEAP4 STIL STIP1 STK25 STMN1 STOML2 STON2 STRBP STXBP6 SUCNR1 SULF2 SUPT16H SURF6 SVOPL SYNCRIP SYNGR1 TACC3 TAF4B TAF9 TAFA2 TAGLN2 TASL TBC1D7 TCEAL4 TCEAL9 TCERG1 TCF4 TCF7L2 TCL1A TCP1 TESMIN TEX30 TFAM TFDP1 TFEC TFR2 TFRC TGFBI TGFBRAP1 THBD THEM5 THEM6 THG1L THOC6 THOP1 TIGIT TIMCC TIMM10 TIMM13 TIMM50 TIMM8A TIMM8B TIMM9 TIMP1 TIMP2 TIMP3 TIPIN TK1 TKT TLCD4 TLE1 TLR10 TLR2 TM7SF3 TMA16 TMCC2 TMEM106C TMEM141 TMEM14A TMEM14B TMEM14C TMEM158 TMEM176A TMEM176B TMEM40 TMEM70 TMEM97 TNFAIP2 TNFRSF13B TNFRSF13C TNFRSF18 TNFSF13B TNNI2 TNNT1 TOMM22 TOMM40 TOP2A TOX2 TP53RK TPGS2 TPI1 TPM1 TPM2 TPPP3 TPRKB TPSAB1 TPSB2 TPX2 TRAP1 TRIB3 TRIM10 TRIM28 TRIM58 TRIP13 TRIP6 TRMT10C TRMT61A TROAP TRUB2 TSC22D1 TSFM TSHZ2 TSPAN13 TSPAN17 TSPO2 TSR1 TST TTF2 TTK TTLL12 TTN TUBA1B TUBA1C TUBB TUBB2A TUBB4B TUBB6 TUBG1 TUFM TXN TXN2 TXNDC17 TYMP TYMS TYROBP TYW3 UBAC1 UBE2C UBE2S UBE2T UCHL3 UGCG UGGT1 UHRF1 UMPS UNG UQCC2 UQCRC1 UQCRFS1 UQCRH UQCRQ UROD UROS UTP11 UTP14A UTP18 UTP20 UTP4 VARS1 VCAM1 VCAN VDAC1 VDAC3 VEGFA VIM VPREB3 VPS37B VRK1 WARS1 WBP11 WDHD1 WDR12 WDR3 WDR36 WDR4 WDR43 WDR46 WDR75 WDR76 WDR77 WEE1 XCL1 XCL2 XK XRCC2 XRCC5 XRCC6 YBX1 YWHAE YWHAG YWHAQ ZFAT ZNF385A ZNF385D ZNF492 ZNF593 ZNF620 ZNF667 ZNF683 ZNRD2 ZNRF1 ZWINT

Column: bcd-21-0220_supplementary_tables_suppst1-st11.xlsx-Table_S7-Unnamed_5
Caption: Click here for additional data file
Genes (739): ABCF1 ACADVL ACP1 ACTB ACTG1 ACTN4 ACTR2 ADD2 ADH5 AIMP1 AK2 AKAP9 AKR1C3 ALAS2 ALDH1A1 ANAPC11 ANP32B ANP32E AP2B1 AP2M1 AP2S1 ARF1 ARF6 ARGLU1 ARHGDIB ARL6IP1 ARL6IP4 ARPC2 ATAD5 ATG3 ATIC ATOX1 ATP5F1C ATP5F1E ATP5MC1 ATP5MF ATP5PB ATP5PD ATP5PF ATP5PO ATP6V0B ATP6V1F ATRX BANF1 BAX BAZ1A BBLN BCAP29 BCCIP BCLAF1 BDP1 BID BLVRB BNIP3L BOD1L1 BRD4 BRK1 BSG BTF3 BUB3 BUD31 C11orf58 C9orf78 CA1 CALM1 CALM3 CALR CANX CAPRIN1 CAPZA1 CARHSP1 CAST CBX3 CBX5 CCAR1 CCDC112 CCDC124 CCDC47 CCDC59 CCDC85B CCNB2 CCND2 CCNI CCNL1 CCT2 CCT3 CCT5 CCT6A CCT7 CCT8 CD164 CD36 CD63 CD82 CD99 CDC37 CDC5L CDK4 CDK6 CDT1 CDV3 CEBPZ CENPE CENPF CENPW CENPX CFDP1 CGGBP1 CHCHD3 CHCHD5 CHD4 CHD9 CHID1 CIAO2B CIRBP CIRSR CKAP2 CKS2 CLINT1 CLNS1A CLTA CMSS1 CNBP COMMD6 COPS2 COPS3 COPS5 COPS9 COX5B COX6B1 COX7A2L COXFA4 CSNK2B CST3 CUTA CWC15 CYCS DAD1 DARS1 DAZAP2 DCUN1D5 DCXR DDX1 DDX17 DDX24 DDX39A DDX3X DDX3Y DENR DHFR DHX9 DNAJA1 DNAJB6 DNAJC15 DNAJC2 DNAJC7 DNAJC8 DNAJC9 DNPH1 DPP7 DRAP1 DTYMK DUSP1 DUT DYNC1LI1 DYNLRB1 EBNA1BP2 ECH1 ECHS1 ECI1 EEF1E1 EEF2 EID1 EIF1AX EIF1AY EIF2AK1 EIF2S1 EIF2S2 EIF3D EIF3E EIF3H EIF3I EIF4A1 EIF4B EIF4G1 EIF4H EIF5A EIF5B EIF6 ELF1 ELOB ELOC ELOVL5 EMC6 ENO1 ENSA EPC1 EPRS1 EREG ERH ERP29 ESD ETF1 ETFB EWSR1 FABP5 FAM178B FBL FBXO7 FIS1 FKBP4 FOS FOXP1 FUBP1 FUS FXYD5 G3BP1 GADD45A GAR1 GATA1 GGCT GGNBP2 GHITM GLRX GLRX5 GMFG GNAS GNB2 GNG5 GNL3 GPATCH4 GPX4 GSPT1 GSTK1 GSTO1 GTF2A2 GTF2F1 GTF3A GYPA H1-2 H1-3 H1-4 H1-5 H2AC11 H2AC20 H2AZ2 H3-3B H3C2 H4C3 HADHA HAUS1 HBA1 HBA2 HBD HBS1L HDAC2 HDLBP HEBP1 HERPUD1 HES6 HIGD2A HINT1 HLA-B HMBS HMGB2 HMGB3 HMGN1 HMGN2 HMGN3 HMGN5 HMGXB4 HNRNPA0 HNRNPA1 HNRNPA2B1 HNRNPDL HNRNPF HNRNPH1 HNRNPH3 HNRNPK HNRNPR HNRNPU HP1BP3 HPRT1 HSP90AA1 HSP90AB1 HSP90B1 HSPA4 HSPA5 HSPB1 HTATSF1 IER2 IER5 IFI27 ILF2 IMP4 IQGAP2 ITGA4 JPT1 JUND KCNH2 KGD4 KHDRBS1 KIF22 KLF3 KMT2E KPNA2 KPNB1 KTN1 LAGE3 LAMTOR5 LAPTM5 LARS1 LDHA LDHB LMAN2 LRPPRC LSM3 LSM7 LYAR LYL1 LYZ MAF1 MAGOH MAP1LC3B MAT2A MAZ MBNL1 MCM3 MCM4 MCM5 MCUR1 MDH1 MDH2 MED4 METAP2 METTL5 METTL9 MGST2 MGST3 MICOS10 MIER1 MKI67 MLEC MPHOSPH10 MPHOSPH8 MPST MRPL1 MRPL11 MRPL12 MRPL18 MRPL19 MRPL20 MRPL21 MRPL22 MRPL27 MRPL3 MRPL34 MRPL41 MRPL47 MRPL51 MRPL52 MRPL55 MRPS12 MRPS15 MRPS16 MRPS18B MRPS21 MRPS25 MRPS34 MRPS35 MRTO4 MT-ATP8 MT-CO2 MT-ND2 MT-ND4L MT2A MTDH MYB MYDGF MYL12A MYL12B MYL4 MYL6 MZT2A N4BP2L2 NAA38 NAA50 NAP1L1 NAP1L4 NARF NARS1 NASP NCBP2AS2 NDFIP1 NDUFA1 NDUFA13 NDUFA2 NDUFA5 NDUFA6 NDUFA9 NDUFAB1 NDUFAF3 NDUFB2 NDUFB3 NDUFB9 NDUFC1 NDUFS5 NDUFS6 NDUFS7 NDUFS8 NEDD8 NFIA NFKBIA NHP2 NIPSNAP2 NME4 NMT1 NOLC1 NOP10 NOP58 NSD3 NUBP2 NUCKS1 NUDC NUDT1 NUSAP1 OAZ1 ODC1 OLA1 OST4 OSTC PA2G4 PABPC1 PABPC4 PAFAH1B3 PAICS PAK1IP1 PAPOLA PARK7 PARP1 PARVB PCCB PCMT1 PCNA PCNP PDCD5 PDCD7 PDHA1 PFDN2 PFDN4 PFN1 PGP PHB1 PHB2 PHF6 PHIP PHPT1 PKLR PLCG2 PLEKHJ1 PLIN2 PNISR PNKD PNP PNRC1 PNRC2 POLR1D POLR1F POLR2A POLR2E POLR2F POLR2H POLR2I POLR2J POMP PPA1 PPHLN1 PPIH PPM1G PPP1R12A PPP1R14B PRDX1 PRDX4 PRKAR2B PRP4K PRPF19 PRPF38B PRR13 PRRC2C PSIP1 PSMA1 PSMA3 PSMB3 PSMB4 PSMB5 PSMB6 PSMB7 PSMC1 PSMC5 PSMD12 PSMD13 PSMD2 PSMD3 PSMD7 PSMD8 PSME2 PSMG2 PTBP1 PTBP3 PTP4A2 PYURF RAB14 RAB2A RAB7A RAC1 RAD21 RALBP1 RAN RAP1B RBM17 RBM25 RBM3 RBM39 RBMX RBX1 RCC2 REX1BD REXO2 RFXANK RHAG RHOA RHOG RNASEH2B RNASEH2C RNF130 RNF181 RPA3 RPAIN RPF2 RPL15 RPL23A RPL26 RPL3 RPL30 RPL36A RPL39 RPL9 RPLP0 RPLP2 RPS10 RPS11 RPS17 RPS20 RPS24 RPS25 RPS27 RPS29 RPS3A RPS4X RPS4Y1 RPSA RSL24D1 RTF1 RTN4 RWDD1 SAP18 SAR1A SAT1 SCAF11 SCAND1 SDCBP SDF2L1 SEC11A SEC31A SEC61B SEC61G SERF2 SERP1 SERPINB1 SF1 SF3B1 SF3B2 SF3B5 SF3B6 SH3BGRL SH3BGRL3 SKP1 SLBP SLC25A3 SLC25A36 SLC25A37 SLC25A39 SLC25A5 SLC38A2 SLC39A3 SLC39A8 SLIRP SLTM SMARCC1 SMC2 SMC4 SMIM10 SMS SNCA SNF8 SNRNP200 SNRNP70 SNRPA SNRPA1 SNRPB SNRPB2 SNRPD1 SNRPD3 SNRPF SNU13 SNW1 SNX3 SNX6 SON SPCS2 SPCS3 SPN SQSTM1 SREK1 SRGN SRP14 SRP72 SRP9 SRRM1 SRRM2 SRSF4 SRSF5 SRSF7 SSB SSR2 SSR4 SSRP1 SSU72 STAG2 STMP1 SUB1 SUGT1 SUMO2 SUMO3 SUPT16H SUPT4H1 SUZ12 SVIP SYF2 SYNCRIP TAF9 TAGLN2 TALDO1 TCP1 TECR TERF2IP TFDP2 TFR2 TGS1 THRAP3 TIMCC TIMM10 TIMM13 TIMM8B TMCO1 TMED2 TMEM14B TMEM14C TMEM160 TMEM256 TMEM50A TMPO TMSB10 TMSB4X TOMM20 TOMM22 TOMM40 TOP2A TPGS2 TPI1 TPM1 TPT1 TRA2B TRAP1 TRAPPC1 TRIM28 TRIR TSC22D1 TSPO TST TUBA1B TXN TXN2 TXNDC17 TXNL1 TXNL4A TYMS UBB UBE2D3 UBE2I UBE2L6 UBE2V2 UBQLN1 UCP2 UFC1 UQCC2 UQCRC1 UQCRC2 UQCRFS1 URI1 UROD UROS USP14 UXT VAPA VCP VDAC2 VDAC3 VIM VMA21 VPS29 WASF2 WDR43 WDR83OS XPO1 XRCC5 YBX3 YWHAB YWHAE YWHAZ YY1 ZC3H13 ZFP36L2 ZMAT2 ZNF207 ZNF451 ZNF706 ZNRD2 ZRANB2

Column: bcd-21-0220_supplementary_tables_suppst1-st11.xlsx-Table_S8-Unnamed_1
Caption: Click here for additional data file
Genes (6): ASXL1 CDKN2A LRP1B SF3B1 SOX2 TET2
